Paper: PMC8110880
Gene lists read by software from the paper's tables and supplementary files (Rummagene). Names were converted to human gene symbols, whatever the organism studied; row order is not kept.

Column: main.nxml--Gene
Caption: b0 (a neutral amino acid transporter) in jejunal mucosa decreased with increasing barley inclusion (**Table 6**)  Effects of barley and β-1-3,1-4-glucanase on transcript abundance in the jejunal mucosa of laying ducks0BCD36–FABP2SLC5A1SLC15A1SLC2A1SLC7A1Y+L2B0
Genes (6): CD36 FABP2 SLC15A1 SLC2A1 SLC5A1 SLC7A1
